Source: Rummagene, which extracts columns of genes from supplementary tables. Genes are given as human symbols even where the study used another organism, and not in the table's order.

Genes (21): ACTB, AHCY, AKT1, CSN1S1, CSN2, CSN3, DNMT1, DNMT3A, EIF4EBP1, GNMT, KRT8, LALBA, MAT1A, MTOR, MTR, RPS6, RPS6KB1, SLC3A2, SLC7A5, ULK1, UXT
Column: v1.xml-Table_A1-Gene

Paper: PMC13565661
